Source: Rummagene, which extracts columns of genes from supplementary tables. Genes are given as human symbols even where the study used another organism, and not in the table's order.

Genes (19): PDHA2 ATP23 GARIN5A PABPC3 MPHOSPH8 DCLRE1C CHD3 CLC NUP214 FBXL14 NOTCH1 WDR25 ANKRD50 EMC10 KIR2DS4 FAM8A1 SLC5A9 FAT4 TPRA1
Column: 41598_2018_26274_MOESM4_ESM.xlsx-Sheet1-Gene
Caption: is marked according to Fig. 3. Additional annotation of the variants shown in Table **S3**  Table S5

Genes (127): RBM6 CCNG2 JAML BCR PRKD2 ZNF573 ZNF91 SDF4 PUF60 ATXN3 BRD3 SNAI1 KMT5B HMGXB3 TNFRSF1B SESN1 CLC TNFRSF10C TLE3 NFAM1 WIZ SCAF4 ATP23 ZNF611 ANKRD50 P2RY13 CPPED1 MSANTD2 CHD3 RING1 H3C1 USP34 PNISR ANKRD36B SIGLEC10 TEX264 LILRB2 GPAA1 LEMD2 CLCN7 MEGF9 NOTCH1 TCIRG1 VNN2 TTC3 IKZF3 APP CXXC1 MXD1 FARSA TRIM28 LUC7L3 RAPGEF6 TMEM245 SMCHD1 AGPAT2 NLRP12 NFATC2IP FBXL14 LILRA1 MKRN1 BPTF UBC UPF3A FGD3 SYK CDC25B BKGD CHD4 FBRSL1 MBD3 KDM1A ANAPC2 DCLRE1C SETD5 PRKDC PHKB ZNF160 RABL6 CRBN RANBP9 REV1 EMC10 ARAP1 MYCBP2 FBXW7 FUBP1 ITFG2 SLC44A1 DPEP2 HDAC1 XRCC6 BST1 RASGRP4 SIRPB1 MPHOSPH8 NKTR NUP214 SOX2 IKZF1 TPRA1 RANGAP1 SCAMP3 ATM SMAD3 FAM8A1 EVL PLEKHM2 SUMO2 ITGAX NOL8 PFKL TRIM52 SCAMP2 SOX4 PTCD3 PIGO LST1 RFX1 TMEM71 WDR6 CHD9 SRC PILRA MSH3 PLXND1 SEC24C
Column: 41598_2018_26274_MOESM5_ESM.xls-sheet_1-Gene_symbol
Caption: and lymphocyte activation (DCLRE1C, CLC, p(FDR-corrected) = 6.5 × 10−6) (Fig. 6 and Table **S7**)  Table S6

Genes (19): CHD3 FAM8A1 PABPC3 NOTCH1 CLC TPRA1 KIR2DS4 GARIN5A FBXL14 ANKRD50 KRTAP4-9 DCLRE1C NUP214 SLC5A9 ATP23 PDHA2 WDR25 FAT4 MPHOSPH8
Column: 41598_2018_26274_MOESM6_ESM.xls-Gene_Lists-Gene_list_1_all_SLE_exome_genes; 41598_2018_26274_MOESM2_ESM.xls-VEP_Ensembl_GRC38_p3_missense-SYMBOL; 41598_2018_26274_MOESM2_ESM.xls-VEP_Ensembl_GRC38_p3_missense-Gene; 41598_2018_26274_MOESM2_ESM.xls-VEP_Ensembl_GRC38_p3_missense-HGNC_ID; 41598_2018_26274_MOESM2_ESM.xls-Variant_list_population_freq-Gene; and 1 more
Caption: Additionally, several genes are differentially expressed in infections and after specific pathogen exposure (Table **S5**)  Table S7

Genes (115): VNN2 ZNF160 PIGO RAPGEF6 TRIM52 KMT5B ARAP1 TCIRG1 USP34 SUMO2 SIGLEC10 REV1 LST1 H3C1 ANAPC2 ITGAX PLXND1 LUC7L3 P2RY13 CLCN7 NKTR MSANTD2 BKGD TNFRSF10C RASGRP4 WDR6 PHKB IKZF3 MKRN1 WIZ JAML SETD5 RANGAP1 NOL8 SNAI1 TEX264 SEC24C UBC EVL NFATC2IP NFAM1 BPTF CPPED1 AGPAT2 BST1 ATXN3 CXXC1 HMGXB3 SDF4 SMCHD1 RING1 ZNF611 FARSA MSH3 SCAF4 MXD1 SRC ZNF573 MEGF9 FBXW7 KDM1A TMEM71 RBM6 TNFRSF1B LILRA1 SLC44A1 DPEP2 ATM TLE3 ITFG2 SYK TRIM28 SCAMP2 SESN1 FGD3 RABL6 HDAC1 CDC25B SOX2 SIRPB1 NLRP12 PFKL CCNG2 MYCBP2 SMAD3 LEMD2 FBRSL1 BRD3 PUF60 BCR PRKDC PLEKHM2 CHD9 UPF3A SCAMP3 CRBN RFX1 SOX4 LILRB2 APP TTC3 PILRA FUBP1 PRKD2 MBD3 XRCC6 IKZF1 RANBP9 GPAA1 PTCD3 PNISR ANKRD36B ZNF91 CHD4 TMEM245
Column: 41598_2018_26274_MOESM6_ESM.xls-Gene_Lists-Gene_list_2_all_network_probable_partners
Caption: Additionally, several genes are differentially expressed in infections and after specific pathogen exposure (Table **S5**)  Table S7

Genes (70): PFKL TPRA1 GPAA1 WDR25 SRC TEX264 FGD3 FAT4 CLC SETD5 NFATC2IP CPPED1 PIGO NOL8 NKTR ZNF160 CHD3 PNISR UPF3A NOTCH1 SNAI1 MEGF9 REV1 SOX2 WIZ RANBP9 PRKD2 PRKDC LUC7L3 PILRA ZNF573 DCLRE1C FBXW7 XRCC6 TRIM52 PLEKHM2 VNN2 KIR2DS4 TNFRSF10C ITGAX ATM BRD3 KMT5B SIGLEC10 P2RY13 CRBN TMEM71 MPHOSPH8 NUP214 LEMD2 ATP23 SCAMP2 FBXL14 TRIM28 CLCN7 SCAF4 EMC10 UBC RING1 RBM6 MYCBP2 ATXN3 SDF4 TMEM245 ANKRD50 HMGXB3 USP34 SMCHD1 TNFRSF1B FAM8A1
Column: 41598_2018_26274_MOESM6_ESM.xls-Gene_Lists-Gene_list_3_relevant_SLE_exome_genes_and_their_stable_partners
Caption: Additionally, several genes are differentially expressed in infections and after specific pathogen exposure (Table **S5**)  Table S7

Genes (130): BKGD CPPED1 EVL MKRN1 ITFG2 MXD1 ZNF91 GPAA1 CHD9 FBXW7 IKZF3 SDF4 DCLRE1C TEX264 PLXND1 NKTR APP MYCBP2 CLCN7 LILRA1 RFX1 LILRB2 MSH3 H3C1 HMGXB3 AGPAT2 ANKRD50 TRIM52 CHD3 NLRP12 ATM SCAMP3 PUF60 HDAC1 ITGAX SOX4 P2RY13 FARSA KMT5B CLC PNISR ZNF160 TLE3 CHD4 FAM8A1 FAT4 PLEKHM2 TCIRG1 IKZF1 TNFRSF1B PIGO RANBP9 SLC44A1 ANKRD36B CCNG2 MPHOSPH8 PRKDC PTCD3 SNAI1 SOX2 TTC3 SRC WDR25 RING1 NUP214 BST1 MSANTD2 TMEM71 ATXN3 UPF3A TPRA1 RANGAP1 PILRA FBRSL1 CXXC1 BRD3 ZNF611 RBM6 BCR RASGRP4 PRKD2 SESN1 UBC TRIM28 REV1 RABL6 FBXL14 WIZ SCAF4 SCAMP2 WDR6 CRBN PHKB SIRPB1 LEMD2 SYK NFATC2IP DPEP2 SEC24C SETD5 VNN2 JAML RAPGEF6 TMEM245 ZNF573 LUC7L3 PFKL FGD3 TNFRSF10C NFAM1 SIGLEC10 ARAP1 FUBP1 LST1 BPTF SMAD3 SMCHD1 EMC10 ATP23 KIR2DS4 NOTCH1 MBD3 NOL8 USP34 ANAPC2 MEGF9 XRCC6 KDM1A CDC25B SUMO2
Column: 41598_2018_26274_MOESM6_ESM.xls-Gene_Lists-Gene_list_4_relevant_SLE_exome_genes_and_all_their_network_probable_partners
Caption: Additionally, several genes are differentially expressed in infections and after specific pathogen exposure (Table **S5**)  Table S7

Genes (19): WDR25 DCLRE1C NOTCH1 FAM8A1 FBXL14 PABPC3 KRTAP4-9 SLC5A9 NUP214 GARIN5A CHD3 MPHOSPH8 KIR3DL3 PDHA2 ANKRD50 TPRA1 ATP23 CLC FAT4
Column: 41598_2018_26274_MOESM2_ESM.xls-Var_list-Gene_SVA
Caption: 83 controls from Iceland and Sweden (referred to as Nordic controls) (Tables 1 and **S3**)  Table S3

Paper: PMC5993790
